Gene lists read by software from the paper's tables and supplementary files (Rummagene). Names were converted to human gene symbols, whatever the organism studied; row order is not kept.

Genes (9): CD36 FABP1 MTTP NPC1L1 SLC15A1 SLC27A4 SLC2A2 SLC2A5 SLC9A3
Column: fphys-16-1515437.nxml-TABLE_2-Protein; fphys-16-1515437.nxml-TABLE_4-Unnamed_0

Paper: PMC11825765
